Paper: PMC11560873
Gene lists read by software from the paper's tables and supplementary files (Rummagene). Names were converted to human gene symbols, whatever the organism studied; row order is not kept.

Column: fonc-14-1447001.nxml-Table_1-Immunophenotypic_aberrancies_per_cellular_lineage
Genes (13): IL3RA, KIT, CD38, CD36, FCGR1A, ANPEP, MME, PTPRC, CD33, CD34, TFRC, CD14, FUT4
